Paper: PMC5554507
Gene lists read by software from the paper's tables and supplementary files (Rummagene). Names were converted to human gene symbols, whatever the organism studied; row order is not kept.

Column: data_sheet_1.xlsx-Supplementary_Table_S1-Unnamed_1
Caption: Click here for additional data file
Genes (568): HMGB3, TRAF3IP2, IL18R1, TNFSF9, RABGEF1, SLC2A3, B3GNT5, CD59, ALPK2, MLLT11, BANP, PDK1, KLF4, HOMER1, LONRF3, ARHGEF5, TUBB6, PHLDB2, SMIM3, SLAMF1, ACSL5, RASSF8, CYTIP, CSRP2, MATK, TNFSF4, INSIG1, CCNE2, OSMR, SLC30A4, NMB, RUSC2, P2RX7, SPP1, DUSP1, CCL3L1, AMIGO2, RUNX3, TENT5C, VGF, TMEM217, NCAPG, GCNT4, ARC, LZTS3, EGR1, BAALC, CXCL5, MFSD2A, ATF3, MCTP2, TNS2, CLDN14, IER3, BMP6, CHPF, KIF21B, N4BP3, CDCP1, CMPK2, TSPYL2, TNFSF15, TPBG, MPZL1, STAT4, ABCB5, C17orf107, SEMA4C, CD200, RIPK2, ITGA1, PKIA, IRS2, ABTB3, NRGN, PDE3B, L1CAM, CALU, GABPB1, ERRFI1, MAMLD1, THBD, ZNF703, DRAXIN, MGST1, CHM, MET, TGM2, S100A3, MICAL2, LIF, PANX1, ABTB2, ST8SIA6, ETS2, MYO1D, FCAR, CXCL2, SLC11A1, DPP4, IL20, MORF4L2, GK, FOXP1, MUCL1, CDH2, TNFRSF12A, DUSP2, SLC25A37, GLIS3, FCAMR, CSRNP1, GGN, PDCD1, SLC16A10, GNG2, ITGB3, RHOC, MYLK, RTN4, HECW2, SOCS1, SPSB1, INHBA, CAMTA1, EREG, SCARF1, TNIP1, NR1D1, KHDRBS3, TGIF1, MTHFS, SH3RF3, CCR7, FOSL2, NABP1, TRAF1, KLF5, MRPL52, B4GALNT1, DTL, CCDC184, PROB1, PLEK2, CSF2, ZBED2, BCAT1, PKIG, ZBTB32, ZC3H12A, HRH1, CYP1A1, SYNPO, CPD, FYN, BATF3, VDR, TRIM9, GPRC5A, SLC7A5, MARCHF8, ICAM4, PHLDA1, SPRY2, KANK1, HES4, GRB10, CEP170B, NIPSNAP3B, GIPR, GAPDH, DUSP5, HPSE, TREML2, RHOH, NEDD9, APLN, SSTR2, KLF10, CNST, FKBP11, ASPH, LIMK1, KREMEN1, FCRL4, FAM124A, KIF14, GFPT2, NAMPT, OSM, NDST1, SOX13, TCAF2, CD63, FOS, KCP, TSLP, PLP2, KLHL21, CASKIN2, SLC66A1, RCAN1, SOCS3, GPR68, NRIP3, ADAMTS5, LAPTM4B, PGM3, FSD1L, PHF19, PALM2AKAP2, RAI14, TRIM69, STK26, GTF2IRD1, NR4A2, BIRC5, UNG, PITPNC1, GNG12, ETS1, EMP1, SH2D3A, SLC2A1, SNAPC1, CCL20, FAIM, KCNK5, GNAI1, MXRA7, LAT, RGCC, ENTHD1, LARP6, SIGLEC15, PALLD, MAPK11, CCL22, PMAIP1, SPAG5, ZBTB16, MACF1, MMP10, USP53, CLK1, RCSD1, PHLDA2, PNPLA8, ZDHHC4, GOLGA7B, FEZ1, CRMP1, FAM43A, RHOF, ABL2, G0S2, PIEZO2, SPRY4, EAF1, DOCK6, TUBB2B, FLT1, ZNF697, TFPI, CYGB, TM4SF19, IL10, SLC22A1, KIF20A, TMEM88, CSNK1E, PINLYP, RAB13, PNP, CLCF1, LUZP1, DBN1, ISG20, PLIN2, MLKL, IRAK2, TLCD1, DIRAS2, CTSL, KIF2C, ZFYVE28, CDC50B, ZFP36, C1QTNF1, TPM3, XBP1, CD7, GDPD5, PLOD2, IL1RAP, GADD45A, TNFSF11, SMAGP, FOSL1, ADAM8, MYO7A, PDIA5, NIPAL4, SNX9, AURKB, EFNB2, CD55, MMP19, TNIP3, ARAP3, XKR8, HEG1, TMCC3, PCDH9, PDGFA, PPP1R15A, RAMP1, AREG, TRIM36, RAB33A, SERPINB2, ARMC9, PPP1R3B, TPRA1, IL24, SORCS2, RHOB, HSPA6, TUBB3, REP15, NEDD4L, NFKBIZ, PCDH12, GSDME, ADCY3, ATP10B, ATP13A3, ITGB8, LRRC38, GK5, FLT4, CCDC136, EPB41L5, CCL3, CXCL1, TMEM158, NR4A3, TOP2A, DYRK3, INSM1, SERPINB8, CXCL3, CSF3, NR4A1, MYADM, GSTO1, CCNF, KBTBD8, IQGAP3, BRCA1, AGO2, P4HA2, S1PR3, ADAMTS4, DDX60L, CRLF2, CKB, DNAJB5, RFX8, SACK1G, SERINC4, SYNJ2, CD109, RHBDF1, HIVEP2, ATP10A, SPTBN1, S100A16, GRK5, IL1B, FERMT2, CD93, IL19, CSF1, H2BC11, ADGRA2, STEAP1, CDC42EP3, NEURL3, CFAP161, KDM6B, DDIT4, BCL2A1, SCN8A, YPEL5, CHST15, CKS2, INSYN2A, NNMT, CD83, AK4, ATP2C1, FGR, BNIP3, MAPKAPK2, SLC5A10, MEI1, ARHGAP27, BPGM, TMPRSS6, HCAR3, SH3BP5, VWA8, UCN2, HES1, P2RX4, ADRB2, PTGS2, MYO1B, GCKR, ZNF395, ARID3B, HCAR2, SH3TC2, PHC2, RNF144A, ATP6V0D2, OTUD7B, PDE4A, SLC39A14, HBEGF, BIN1, PFKFB3, B3GNT7, UPP1, SYN1, CYSTM1, AHNAK2, PIM2, SRGAP1, ANGPTL4, CXCL8, RBM20, FCER2, CCL4, PRKAR1B, JARID2, ANKRD33B, MPDZ, LRRFIP2, SERPIND1, KCNS1, GEM, TRAF4, RCAN2, IL13, FRAS1, TFAP2E, CAPN2, METRNL, PLAUR, OCSTAMP, HSPH1, ILDR2, DUSP16, MYO18B, TDRD9, SLC41A1, KLRC1, DNAJA4, NCAM1, TNFRSF1B, CFAP43, TM4SF1, CD276, PFKP, LTB4R, NT5E, CLDN12, CAMK2N1, SH2D2A, PARVA, TREM1, HSH2D, ENO2, PDE4D, ZNF267, CAVIN1, BCL2, AFAP1L2, TGFBR3, ZNF831, CCR4, LMNB1, ZBTB43, PRDM8, IL6, UXT, YES1, DUSP8, MAP2K3, SMOX, TNFSF14, SYDE1, TXNRD1, DCBLD1, IVNS1ABP, NCKAP1, AHI1, STON1, PROCR, CDKN2B, ERFE, TNF, SLC6A8, CREM, ABLIM3, MAP4K4, ABHD17C, CNKSR2, TRMT5, SLC24A3, ABL1, MAFF, SLC19A2, ID2, CNKSR3, AMIGO3, EPAS1, F3, BNC2, IER2, FAM171A1, ANKRD37, NUMB, TUBB2A, RHOBTB3, PIP5K1B, ARHGEF35, SP140, CDV3, BEX1, ELOVL7, DUSP4, MTMR11, PNPLA1, JUN, SLCO4A1, GYPC, TRIB3, RASGEF1B, BIRC3, PAWR, RGS16, RIPOR2, HILPDA, ADGRG3, ICOS, GPX3, RAC2, EGR3, SNAI1, LRP8, IL1A, STRIP2, LGALSL, ADORA2A, RUNX1

Column: data_sheet_1.xlsx-Supplementary_Table_S5-Unnamed_1
Caption: Click here for additional data file
Genes (164): ARHGDIB, SGPP1, ZBTB1, RHOG, CAMK4, MCL1, CLNK, MFSD1, SUSD6, TIPE2, SEC24D, ABHD3, CD27, BMP2K, NAAA, ME2, CGGBP1, DCBLD1, MBD4, PML, DENND1B, NHLRC3, PCNX1, IL13RA1, FBXO6, ZNF831, MAP3K5, CCND2, UBE2D1, NEDD9, OAS3, ARHGEF3, CRLF3, ENTPD7, GPR171, P2RY10, GRB2, MCHR1, COX17, ADAMDEC1, STK17B, CCR4, NMI, GADD45B, THEMIS2, CYLD, CD3E, TAPBPL, CASP7, ATP13A3, CTSW, TRAT1, TAP2, SERTAD1, ITGA8, CYSLTR2, ALAS1, AGTRAP, CLEC9A, LAX1, B9D2, SH2D1A, MAN1A1, NUB1, LIMK1, CCDC32, FNDC3B, CCDC18, RAP1B, RUFY4, CD300A, C9orf72, RCN1, IL12RB1, TAPBP, KCNA3, IL27RA, CD96, APOL4, IKBKE, DOCK10, SLFN13, ARHGEF6, EFHD2, BTN3A3, SENP7, FCRL3, GZMK, LY75, CCR6, TACC3, ZNF257, CYB5R4, TRIM21, FAM78A, CD226, MMD, LGALS9, CLIC2, MBNL1, ABCA1, HLA-A, CNR2, CIB1, CD52, GPR174, IL2RB, LRCH4, IL10RB, VAMP8, RAB43, CD5, ICAM3, SLC25A53, FKTN, C16orf54, UEVLD, DAZAP2, RP2, EDEM1, CTSO, ELF4, MSX2, ITK, DPYD, SMC4, ADCY7, CCL5, XCL2, ZNF101, SLAMF6, GOLM1, MMP14, AKNA, SPOCK2, DUSP10, TNIP2, SP100, PASK, RAB8B, CCL21, FAM151B, LIMD2, SIT1, PSMB8, NLRC5, IL10RA, NFKBID, GYG1, KCNH3, CD47, RAPGEF6, ASPHD2, CKLF, SERPING1, OLFM1, JMJD6, CLEC2D, PRR13, MANBA, GAA, TMC8, AMPD3, CD7
